Paper: PMC6965102
Source: Rummagene, which extracts columns of genes from supplementary tables. Genes are given as human symbols even where the study used another organism, and not in the table's order.

Column: 41598_2019_Article_57106.nxml--Cluster
Caption: only cadherin 1 (P = 0.047) was higher and toll-like receptor 1 (P = 0.0**2**)  Relative expression of junctional complex (e.g. tight junction related and adherens junctions), defense and immune related (e.g. human defensins, cytokines and toll-like receptor) genes in sigmoid biopsies of young adults and elderlyNJunctional complex related genesOCLNCLDN2CLDN3CLDN4MLCKCDH1CTNNB1Defense and immune related genesDEFB1MUC2TFF3IL1BIL10TNFTLR1TLR2TLR4TLR6
Genes (16): DEFB1, TLR4, IL1B, TFF3, OCLN, CDH1, CLDN2, MUC2, CLDN4, TNF, IL10, CTNNB1, CLDN3, TLR2, TLR6, TLR1
